Gene lists read by software from the paper's tables and supplementary files (Rummagene). Names were converted to human gene symbols, whatever the organism studied; row order is not kept.

Genes (7): IGFBP2, ATP8A2, RERG, DUSP6, WT1, CLCN5, KCNE5
Column: 1471-2164-13-463.nxml--Gene; 1471-2164-13-463.pdf-8-Gene
Caption: microsatellites, transposable elements, LINES and SINES, and non-LTR retrotransposons [52-59]. The positive results using LG**3**  Genetic markers and their BAC identification (ID)CYP19AWT1CLCN5TRP1ATPGreen OPSINBlue OPSINc-SKIRERGKCNE1LDUSP6IGFBP2

Paper: PMC3463429
